Paper: PMC13753683
Source: Rummagene, which extracts columns of genes from supplementary tables. Genes are given as human symbols even where the study used another organism, and not in the table's order.

Column: v1.xml-TABLE_1-Name
Genes (5): GAPDH GPX4 NEDD8 SLC7A11 TFRC
